Paper: PMC11965295
Source: Rummagene, which extracts columns of genes from supplementary tables. Genes are given as human symbols even where the study used another organism, and not in the table's order.

Column: 41420_2025_2437_MOESM9_ESM.docx-0-Gene_name
Genes (15): BST2 GAPDH IFIT1 IFIT2 IRF2 IRF6 IRF7 IRF9 NLRC5 OAS1 OAS2 RSAD2 SP100 STAT1 STAT2
